Paper: PMC3145147
Source: Rummagene, which extracts columns of genes from supplementary tables. Genes are given as human symbols even where the study used another organism, and not in the table's order.

Column: v1.xml-Table_1-Gene_Symbol
Genes (8): NKX2-2, BEX2, FAM3B, CDO1, CAMK2N1, QPCT, POLB, HOXB5
